Gene lists read by software from the paper's tables and supplementary files (Rummagene). Names were converted to human gene symbols, whatever the organism studied; row order is not kept.

Genes (7): CTCF, SPI1, BRD2, AR, MYC, EP300, ZNF76
Column: Table_2.xls-S2-Transcriptional_factors-TF
Caption: we discovered that AR, CTCF, and EP300 were all positively linked with METTL24 ( **Supplementary Table S2**)  Click here for additional data file

Paper: PMC9613963
